Gene lists read by software from the paper's tables and supplementary files (Rummagene). Names were converted to human gene symbols, whatever the organism studied; row order is not kept.

Genes (8): TLR3, TLR8, TLR9, IFI16, DHX9, IFIH1, DHX36, TLR2
Column: 41598_2021_Article_691.nxml--PRRS
Caption: used in this study were purchased from GenePharma and listed with sequences in Table **4**  siRNAs used in this studyMx2MyD88STINGDHX9DHX36TLR2Nontarget (NC)

Genes (6): IRF3, IRF7, TICAM1, MAVS, STING1, TBK1
Column: 41598_2021_Article_691.nxml--Unnamed_3
Caption: used in this study were purchased from GenePharma and listed with sequences in Table **4**  siRNAs used in this studyMx2MyD88STINGDHX9DHX36TLR2Nontarget (NC)

Genes (31): TBK1, TRIM21, DHX36, JAK1, IFIH1, GAPDH, IRF1, IRF7, BST2, IFNAR1, TLR2, STAT2, IFIT1, MAVS, TICAM1, TLR3, IFNAR2, IRF9, IFI16, TLR9, JAK2, STAT1, CH25H, TYK2, STING1, DHX9, IRF3, STAT3, RSAD2, EIF2AK2, TLR8
Column: 41598_2021_Article_691.nxml--Gene
Caption: used in this study were purchased from GenePharma and listed with sequences in Table **4**  siRNAs used in this studyMx2MyD88STINGDHX9DHX36TLR2Nontarget (NC)

Paper: PMC8551283
